Paper: PMC8336384
Gene lists read by software from the paper's tables and supplementary files (Rummagene). Names were converted to human gene symbols, whatever the organism studied; row order is not kept.

Column: 13287_2021_2517_MOESM2_ESM.xlsx-let-7-5p_98-5p_predicted_target-Target_gene
Caption: Additional file 2. Gene ontology
Genes (277): ABCB9, ACVR1C, ADAMTS15, ADAMTS8, ADRB2, ADRB3, AEN, AGO4, AIFM1, AKAP19, AMT, AP1S1, APBB3, ARG2, ARHGEF38, ARID3A, ARID3B, ARK2C, ARL4D, ATOSB, ATPAF1, BACH1, BEGAIN, BEND4, BIN3, BSND, BTF3L4, BZW1, BZW2, C8orf58, CASP3, CCDC71L, CCL3, CCL3L1, CCL3L3, CCL7, CCND2, CCNF, CCNJ, CCR7, CD200R1, CDC25A, CDC34, CDC42SE1, CDIN1, CDK8, CDKN1A, CEP135, CHRNA7, CLDN12, CNTRL, COIL, COL1A2, COL27A1, CPA4, CPEB1, CPEB2, CPEB3, CPEB4, CRCT1, CYB561D1, CYP19A1, DDI2, DDX19A, DDX19B, DIAPH2, DNAAF9, DNAJC1, DPF2, DPH3, DPP3, DTX2, DUSP16, DUSP22, E2F5, E2F6, EDN1, EIF4G2, EOGT, ERO1A, FAM222B, FAS, FASLG, FIGN, FOXP2, FRMD4B, FZD3, GALC, GALE, GALNT1, GAN, GATM, GEMIN7, GIPC1, GLRX, GNG5, GNPTAB, GPR26, GPR63, GRIN2B, GXYLT1, HAND1, HIC2, HMGA1, HMGA2, HOXA1, HOXA9, HOXB1, HTR1E, ICMT, ICOS, IGDCC3, IGF1R, IGF2BP1, IGF2BP2, IGF2BP3, IGSF1, IL10, IL13, INTS6L, IQCB1, ISLR, ITGB3, KCNJ11, KCTD17, KCTD21, KLHDC8B, KLHL23, KPNA5, LCOR, LIMD2, LIN28A, LIN28B, LIPT2, LPGAT1, LRIG2, LRIG3, MAP3K13, MAP4K3, MAPK6, MARS2, MDM4, MED8, MIB1, MXD1, MYCN, MYO1F, NDST2, NEK3, NGF, NHLRC3, NME4, NME6, NR6A1, NRAS, NSMCE2, NYNRIN, ONECUT2, P4HA2, PALD1, PAPPA, PARD6B, PBX1, PBX2, PBX3, PCTP, PDE12, PDPR, PEX11B, PGRMC1, PIGA, PIGU, PLA2G3, PLEKHG7, POLR2D, POLR3D, POTEG, POTEM, POU2F1, PPARGC1B, PPP1R15B, PRKAR2A, PRPF38B, PRSS22, PSORS1C2, PTAFR, PTAR1, PXT1, RAB11FIP4, RAB15, RAMAC, RBMS1, RDH10, RDX, RFX6, RGS16, RIMOC1, RIOK3, RNF20, RNFT1, RRM2, RSPO2, S100A8, SALL4, SCN4B, SCYL3, SIRAL2, SKIDA1, SKIL, SLC25A18, SLC25A24, SLC25A27, SLC35D2, SLC52A3, SLC5A9, SLC60A1, SLC66A1, SLF2, SMARCAD1, SMC1A, SMIM3, SMUG1, SNX30, SOCS1, SOCS4, SPRYD4, SREK1IP1, STIMATE, STX3, TARBP2, TBKBP1, TET3, TGFBR1, TGFBR3, THRA, THRSP, TMC7, TMEM178B, TMEM234, TMEM41A, TMPPE, TNFSF9, TP53, TRABD, TRANK1, TRIM41, TRIM71, TSPYL5, TTC31, TTLL4, UFM1, UGCG, UHRF2, USP38, USP44, UTRN, VSTM5, WNT9A, XKR8, XRN1, YOD1, YPEL2, ZBTB16, ZBTB26, ZBTB37, ZBTB8B, ZC3H3, ZC3HAV1L, ZNF275, ZNF280B, ZNF341, ZNF451, ZNF512B, ZNF689, ZNF70, ZNF710, ZNF784

Column: 13287_2021_2517_MOESM2_ESM.xlsx-miR-21-5p_590-5p_predicted_targ-Target_gene
Caption: Additional file 2. Gene ontology
Genes (45): ADGRG2, ARHGAP24, ARMCX1, BEST3, BRWD1, CCL1, CRYBG2, DUSP8, FAM13A, FASLG, FGF18, IL12A, KBTBD7, KRIT1, LRRC57, MATN2, MSH2, NTF3, OLR1, PDCD4, PDZD8, PELI1, PFKM, PHF14, PLEKHA1, PPP1R3B, RAB22A, RALGPS2, RMND5A, RNFT1, RP2, RSAD2, RTN4, S100A10, SATB1, SKP2, SLC2A4RG, SMAD7, SOX5, SPRY1, TGFBI, TIMP3, UBE2D3, YOD1, ZNF367

Column: 13287_2021_2517_MOESM2_ESM.xlsx-miR-29-3p_predicted_targets-Target_gene
Caption: Additional file 2. Gene ontology
Genes (228): ABCB6, ABCE1, ADA, ADAMTS10, ADAMTS17, ADAMTS2, ADAMTS7, ADAMTS9, AGPAT4, AMMECR1L, ANKRD13B, ARF5, ARRDC3, ASXL3, ATAD2B, BAK1, BLMH, BMF, BRWD3, BTG2, C11orf87, C1QTNF6, CAV2, CBX6, CCDC117, CCNJ, CCSAP, CDC42, CDC7, CDK6, CHFR, CLEC2L, CNR1, COL11A1, COL15A1, COL19A1, COL1A1, COL1A2, COL21A1, COL22A1, COL27A1, COL2A1, COL3A1, COL4A1, COL4A4, COL4A5, COL5A1, COL5A2, COL5A3, COL6A3, COL7A1, COL9A1, COMMD2, CRISPLD1, CYCS, DCAF12L1, DCX, DGKD, DLGAP2, DNMT3B, DTWD2, DYNLT1, EFNA5, EIF4E2, ELN, ELOVL4, ENHO, ENTPD7, ETV4, FAM13B, FAM167A, FAM3C, FBN1, FEM1B, FOXJ2, FOXO3, FRAT2, FSTL1, GARRE1, GEMIN2, GNG12, GPATCH2, GPR37, GPR50, GPX7, GRIP1, GSTA4, HAPLN3, HAPSTR1, HAS3, HBP1, HIF3A, HMCN1, HMGN3, HOOK3, HRK, HS3ST3B1, ICOS, ID1, IFI30, IREB2, ISG20L2, KCTD20, KCTD3, KCTD5, KLHL28, KLHL8, KMT5C, LAMA2, LOXL2, LSM11, LYSMD1, MATCAP2, MBTD1, MCL1, MCMBP, MEX3B, MFAP3, MINAR1, MLF1, MLIP, MPZL3, MYBL2, MYCN, N4BP2L1, NANOS1, NAPB, NASP, NAV1, NAV3, NCKAP5, NEXMIF, NFIA, NIPSNAP3A, NIPSNAP3B, NPAS3, NPM3, NREP, NUDT11, OSTC, PAN2, PCSK5, PDGFC, PDIK1L, PGAP2, PHLDB3, PI15, PMP22, POGLUT2, PPIC, PPP1R3D, PTEN, PTHLH, PTP4A1, PXDN, PXYLP1, RAB30, RAET1L, REL, REV3L, RNF19A, RNF39, ROBO1, SESTD1, SGK1, SGMS2, SH3BP5L, SHPRH, SLC10A7, SLC16A14, SLC22A7, SLC30A3, SLC36A1, SLC5A8, SLC6A14, SMIM17, SMS, SMTNL2, SNIP1, SNX24, SOX12, SPARC, SRSF10, SS18L1, STMP1, SYPL2, TAF11, TBC1D7, TDG, TET1, TET2, TET3, TFAP2C, TFEB, TIMM8B, TLCD3B, TLL1, TMEM169, TMEM178B, TMEM183A, TMEM236, TMOD3, TNFAIP3, TNFRSF1A, TPK1, TPM1, TRAF4, TRIB2, TRIM63, TSPAN14, TUBB2A, TUBD1, VAMP7, VASH1, VEGFA, VPS37C, WDFY1, XKR6, YBX3, YPEL2, ZBTB34, ZBTB37, ZBTB5, ZFP36L1, ZKSCAN3, ZKSCAN4, ZNF282, ZNF366

Column: 13287_2021_2517_MOESM2_ESM.xlsx-miR-31-5p_predicted_targets-Target_gene
Caption: Additional file 2. Gene ontology
Genes (90): AHCYL1, AK4, AMER1, APBB2, ARHGEF2, BMPER, C17orf78, CACNG4, CACYBP, CAMK2D, CD28, CIAPIN1, CREG1, CRYBG3, DCBLD2, EGLN3, FAM53B, FGF7, FLOT1, GCNT4, GXYLT1, HACD3, HIF1AN, HOMER1, IDE, IL34, ISL1, JCAD, JMJD8, KANK1, KCNN3, KCTD21, KHDRBS3, KRT80, LATS2, LBH, LPP, MAP4K5, MGAT1, MIGA1, MIXL1, MMP16, NDRG3, NR5A2, NUMB, OAS2, PAX5, PAX9, PC, PCDH8, PDZD2, PEX5, PIK3C2A, PRELP, PRKAR2A, PRKCE, PSMB11, PXK, RASA1, RGS4, RNF144A, RNF144B, RNF183, RSBN1, SEMA6D, SEPHS1, SERTAD2, SGMS1, SH2D1A, SINHCAF, SLC1A2, SLC71A1, SPARC, SSH1, STK40, SYDE2, TBXA2R, TESK2, TFRC, TIFAB, TMED10, TMEM145, TMEM43, TMPRSS11F, UBE2K, UCN2, VAPB, VEZT, VPS26B, WDR5

Column: 13287_2021_2517_MOESM2_ESM.xlsx-miR-34-5p_449-5p_predicted_targ-Target_gene
Caption: Additional file 2. Gene ontology
Genes (218): ABRAXAS2, ACBD3, ADAM10, ADO, ALDOA, AMER1, ANK3, ANKRD52, AP3S2, AREG, ARHGAP1, ARHGAP26, ARHGAP36, ASIC2, ATG4B, ATMIN, AXL, BCL2L13, BMP3, BNC2, BRINP1, CA7, CACNB3, CALCR, CALN1, CAPN6, CBFA2T3, CCNE2, CDIP1, CDK6, CHST12, CORO1C, CPLX2, CR2, CTDSPL, CTNND2, CUEDC1, DCP1A, DDX17, DGKH, DGKZ, DHRS13, DIPK2A, DIXDC1, DLL1, DMAC2L, DMWD, DNAJC16, DNAJC24, DPYSL4, DRC7, E2F3, E2F5, ELMOD1, EML5, ERGIC1, ESYT3, EVI5L, FAM117B, FAM167A, FAM76A, FGD6, FKBP1B, FLOT2, FOSL1, FOXJ2, FOXP1, FRK, FUT8, FUT9, FXYD2, GABRA3, GALNT7, GAS1, GCH1, GMNC, GNAO1, GNAQ, GPR22, GREM2, GRIN2B, HCN3, HNF4A, HNRNPA1, HOXA13, HSPA1B, HTR2C, IGSF1, INA, ISY1-RAB43, JADE2, JCAD, KCND3, KCNK3, KIAA1210, KIAA1217, KLF4, LDHA, LEF1, LGR4, LIMD2, LIN54, LMAN2L, LMBR1L, LPAR2, LRRC40, LRRC55, LYSET, LZTS3, MAP2K1, MAP3K7CL, MAPT, MARCHF8, MDM4, MET, MIGA2, MPP2, MYADM, MYCN, NAV1, NAV3, NCEH1, NDST1, NECTIN1, NETO1, NOS1AP, NOTCH1, NOTCH2, NRIP3, NUMBL, ONECUT2, ORAI3, ORMDL3, OSGIN2, PACS1, PDGFRA, PEA15, PEAK1, PEG10, PER2, PGAP4, PLA2G15, PLAG1, PNOC, POGZ, PPP2R3A, PREB, PRRG3, RAB43, RALGPS2, RAP1GDS1, RCAN1, RDH11, RGS17, RIC8B, ROCK1, RPS6KA4, RPS6KL1, RRAGC, RRAS, RSPO4, RTN4RL1, RTTN, SAMD12, SATB2, SCN2B, SDK2, SEPTIN3, SERPINF2, SGPP1, SGSM2, SHISA7, SIDT1, SLC23A3, SLC25A27, SLC30A3, SMIM15, SMIM30, SNTB2, SNX15, SPRN, SPRY1, STK38L, STRN3, STX1A, SURF4, SYT1, TBCK, TGIF2, TMCC3, TMED8, TMEM126B, TMEM184B, TMEM200B, TMEM25, TMEM250, TMUB2, TPD52, TRANK1, TRARG1, TSN, TSPAN18, TTC19, UBP1, VAMP2, VAT1, VPS37B, VPS4A, VTI1B, WASF1, XYLT1, YY1, ZCCHC17, ZDHHC16, ZDHHC17, ZNF281, ZNF282, ZNF304

Column: 13287_2021_2517_MOESM2_ESM.xlsx-miR-99-5p_100-5p_predicted_targ-Target_gene
Caption: Additional file 2. Gene ontology
Genes (27): AP1AR, BAZ2A, CDC50A, CLDN11, CTDSPL, EPDR1, FGFR3, FKBP5, FZD8, GMPS, HES7, HOXA1, HS3ST2, HS3ST3B1, KBTBD8, LRRC8B, MTOR, NR6A1, NTRK3, PPP3CA, RASGRP3, RAVER2, SMARCA5, ST6GALNAC4, TRIB1, TRIB2, TTC39A

Column: 13287_2021_2517_MOESM2_ESM.xlsx-miR-125-5p_predicted_targets-Target_gene
Caption: Additional file 2. Gene ontology
Genes (169): ABHD3, ABHD6, ABTB1, ACHE, ACTMAP, APOC4, ARID3A, ARID3B, ATP10D, BAK1, BAP1, BDH1, BIN2, BLZF1, BMF, BORCS6, C19orf38, C1orf210, C6orf47, CCNJ, CDC42SE1, CDH5, CGREF1, CORO2A, CSNK2A1, CYP24A1, DHX33, DIS3L2, DOCK3, DRAM2, DUS1L, EIF1AD, ENPEP, ENTPD1, ESRRA, ETS1, ETV3, FAM131B, FBXW4, FOXD2, GALNT14, GCNT1, GFUS, GJC1, GMIP, GRB10, GREB1L, HDDC3, HINFP, IER2, IL6R, IRF4, KCNIP3, KCNK10, KCNS3, KCTD15, KHNYN, KLC2, KLF13, KLHL31, KLHL6, KMT5C, LBH, LFNG, LIN28A, LIN28B, LIPA, LRRC10B, LVRN, MAN1B1, MAP2K7, MAP3K10, MAP3K11, MAPK12, MAVS, MEGF9, MFHAS1, MSI1, MTF1, MYT1, NATD1, NECAB3, NEU1, NHSL3, NIPAL4, NLRC5, NPL, NR6A1, NXF1, OLFML2A, OSBPL9, PCTP, PDE7A, PLEKHA8, PODXL, PPP1R12B, PPP4R3A, PPT1, PRDM1, PRRC1, PRXL2A, PSMB8, PSME3, PSTPIP2, PTPN18, RAB3D, RABEP2, RAD54L2, RFXANK, RIN3, RPS6KA1, RS1, RUFY3, RYBP, SAMD10, SAMD14, SANBR, SBNO1, SCARB1, SCN2B, SEMA4D, SERTAD3, SGPL1, SH3TC2, SIRAL2, SLC25A15, SLC25A35, SLC26A6, SLC35A4, SLC39A9, SLC46A3, SLC68A1, SLITRK6, SSTR3, ST8SIA4, STARD13, SUV39H1, SWSAP1, SYT2, SYVN1, TBC1D1, TET2, THEMIS2, TIFAB, TMEM135, TMEM161B, TMEM168, TNFAIP3, TNFSF4, TOR2A, TRIAP1, TRIM71, TSEN54, TSNARE1, TTC7A, TTPA, TYSND1, UBE2G1, VPS4B, VTCN1, VWC2, WARS1, ZFP62, ZFYVE1, ZNF460, ZNF624, ZSWIM4, ZSWIM5, ZSWIM6

Column: 13287_2021_2517_MOESM2_ESM.xlsx-miR-221-3p_222-3p_predicted_tar-Target_gene
Caption: Additional file 2. Gene ontology
Genes (78): AGFG1, AIDA, AMMECR1, ATAD2B, ATOSA, BEAN1, BICDL1, C11orf87, C3orf70, CCT4, CDKN1B, CLVS2, CPEB3, CPNE8, CREBZF, DCAF12, DCUN1D1, DCUN1D4, EIF3J, EIF5A2, ERBB4, ETV3, FNIP2, FOS, GABRA1, HECTD2, HMBOX1, IRF2, IRX5, KDR, KIT, MBD2, MIDN, MIER3, MYBL1, MYLIP, NAP1L5, NECTIN1, NRK, NSMCE4A, NTF3, OSTM1, PAIP1, PAIP2, PCMTD1, PDCD10, PHACTR4, PIK3R1, PLCL2, PLEKHA2, PNO1, PPP2R2A, PPP3R1, PRUNE1, RFX7, RNF4, SBK1, SCD5, SEC62, SMARCA5, SNCB, SNX4, SOCS3, SRSF10, SUN2, SYT10, TCF12, TFG, TMCC1, TMSB15B, TP53BP2, TSC22D3, TUBA1A, VAPB, WSB2, ZBTB37, ZFYVE16, ZNF385A

Column: 13287_2021_2517_MOESM2_ESM.xlsx-miR-376c-3p_predicted_targets-Target_gene
Caption: Additional file 2. Gene ontology
Genes (19): DUSP11, EN2, GABRG2, GULP1, HBEGF, HSDL1, KANSL1L, NEUROD6, PAFAH1B1, PHLDA2, PSPC1, SYF2, TAFA1, TMEM38B, USP43, WNT3, YTHDF1, ZCCHC12, ZNF146
